Paper: PMC5640935
Gene lists read by software from the paper's tables and supplementary files (Rummagene). Names were converted to human gene symbols, whatever the organism studied; row order is not kept.

Column: 13058_2017_881_MOESM3_ESM.xlsx-TableS4_deNovoGenes-Unnamed_5
Caption: pairs: 246 case-control pairs for visceral-only cases, 258 for bone and visceral cases, and 2**3**  Tables S1-S2 and S4-S5. (XLSX 365 kb)
Genes (20): MFHAS1 PHF7 SPC25 RPL26L1 ZMYND19 CRYBG2 RSPO1 KNL1 BMF SKA3 CENPI SMC4 TSPAN13 MBOAT2 CENPO CENPE SLC35A2 CDC25A VANGL1 TOP2A
